Paper: PMC6247104
Source: Rummagene, which extracts columns of genes from supplementary tables. Genes are given as human symbols even where the study used another organism, and not in the table's order.

Column: WJGO-10-370.nxml--Yachida_et_al_14
Genes (10): ACVR2A APC ARID2 CTNNB1 ERBB2 GNAS KRAS SMAD4 SOX9 TP53

Column: WJGO-10-370.nxml--Gingras_et_al_17
Genes (9): CDH10 CDKN2A CTNNB1 ELF3 ERBB3 GNAS KRAS SMAD4 TP53

Column: WJGO-10-370.nxml--Biankin_et_al_36
Genes (8): APC ARID1A CDKN2A KRAS PIK3CA SMARCA4 TGFBR2 TP53

Column: WJGO-10-370.nxml--Colorectal_Carcinoma_TCGA_35
Genes (10): APC ARID1A ATM CDKN2A FBXW7 KRAS PIK3CA SMAD4 TGFBR2 TP53

Column: WJGO-10-370.nxml--Unnamed_4
Genes (10): APC ARID2 CTNNB1 ELF3 KRAS NF1 PIK3CA SMAD4 TGFBR2 TP53

Column: WJGO-10-370.nxml--Unnamed_5
Genes (10): ARID1A ARID2 ATM KMT2C KRAS NALCN SF3B1 SMAD4 TGFBR2 TP53

Column: WJGO-10-370.nxml--Unnamed_6
Genes (10): AMER1 APC FBXW7 KRAS NRAS PIK3CA SMAD4 TCF7L2 TP53 TTN
